Paper: PMC7946643
Source: Rummagene, which extracts columns of genes from supplementary tables. Genes are given as human symbols even where the study used another organism, and not in the table's order.

Column: 41388_2020_1623_MOESM2_ESM.xlsx-n_1-Gene_names
Caption: Supplemental Table S1
Genes (684): STEEP1, PRDM2, TTC5, TCP11, COIL, PGK1, VAPA, WASHC5, C9orf78, SLC17A2, DOCK2, KIF5B, PIKFYVE, EEF2, PRH1, PARD6G, BMS1, KIF3C, CRACD, ARHGAP21, NUCLEOLIN, FLG2, WDHD1, DSTN, ZEB1, RPL18A, CLTC, SOX30, RPL35, MARCKS, RPL31, YES1, QTRT2, OPRK1, OBSCN, SHH, TSFM, MAP1B, NEB, RPL29, SNAP29, COQ10A, MDH1, H4C1, ABCF1, PALMD, RPS2, RGN, STX10, ALDH1L1, NTRK3, ATP5F1A, FEN1, IQGAP1, DST, SPTBN2, YBX1, SH2D1A, MOSPD2, PGD, SMC3, CHMP2A, CNN3, H1-0, SAP30BP, TMEM54, XIRP1, TMX3, PAK1, TRABD2A, RPS4X, MDH2, IGF2BP1, KLRF2, AHCTF1, FCHSD2, PIWIL4, SCNN1B, TPX2, PFN1, TBXAS1, USH2A, RPL15, SYNPO2L, ZFR, MSN, HLCS, OSBPL8, MCM7, SMNDC1, EPC2, PLEKHG1, KRT6A, USP3, NCAM1, ZDHHC5, HSPD1, LINGO1, DBN1, GPRIN1, DMP1, EIF5, SF3B1, GLO1, PDIA3, HNRNPA2B1, MAGED2, ALDH1A1, PROSER2, USP14, LIMA1, MAD1L1, SHANK2, ABCA4, ERC1, GART, SLC4A7, ZC3HAV1, RPL8, HLA-A, HSP90AB1, GNG2, CRYBG3, ARG1, PCBP1, OPA3, GOT2, ETFA, NONO, SPCS2, LRRC56, RANBP3, FLOT1, KRT16, SMARCA1, PCCA, RPL3, TAF3, STK38, AP3B1, C10orf90, FLNC, RPS15A, MGAT4C, PRPF3, PRDM11, SH3KBP1, STEAP2, FBP1, FRS2, CRYBB2, ALDOB, ANLN, ASMTL, ERBIN, RPS3A, HS2ST1, KRT2, TCOF1, YWHAZ, RPS19, HDGFL2, CEP170, AGXT2, COA3, GINS4, TLE1, IMMT, ACACB, ACSBG1, PANX1, ADD1, TPM4, ATP2C1, PSD4, AP4B1, FGFR4, RPS20, PHACTR4, HPD, NHERF2, PPP1R12A, ESRP2, THOC2, RPL6, SMAP1, CLIP1, ATP8A2, DLG3, ARFGEF3, NAP1L4, LETM1, CYB5A, YWHAQ, ALDH7A1, CANX, MARCKSL1, CCDC180, NF2, RABGAP1, ENO1, CCT7, ARHGAP12, CENPE, DBNL, ZNF770, ALDH4A1, NMT1, ARHGAP31, PYURF, CDK13, KRT10, ACACA, HNRNPK, ELMO1, EPB41, LASP1, LDHB, DHX9, CORO1B, ASS1, LBR, HSPH1, SCRIB, BDP1, KRT6C, ALDOA, COPB1, CLEC2B, AP2A2, TENM4, FASN, SMCHD1, SH3RF3, AFF2, RNASEH2B, IGF2R, EPB41L4A, EIF4A1, GSAP, GIGYF2, RACK1, NUMB, PHIP, EPB41L2, RPL27A, PCNP, QDPR, EGFLAM, LAP3, TUFM, LMO7, STMN1, HVCN1, CMC2, UBR4, CMBL, PKP2, THRAP3, SPAG9, SRP68, SLC1A5, CD44, MAGED1, MOCS2, EIF3I, LRRC7, SLC25A3, TRIR, HCFC1, CFAP54, DERA, NADK2, SYNGAP1, EIF4G1, EFHD2, SRP54, NIBAN2, SPECC1, DES, ACBD3, PDE4DIP, ZC3H11A, PEX14, AIFM1, PAK4, STMN2, RAD50, ACAA2, CTNND1, MAT1A, PIK3C2A, NECTIN3, SNAP23, ANKRD54, DPP10, DYNC1LI2, CIDEC, IDH1, ORC3, SHMT2, USP47, DHCR7, DLG1, ESYT1, DLD, MAP4, ANKRD26, RAB8A, C1orf198, THNSL2, AFDN, VCPIP1, PHTF2, CAP1, ZMYND8, RDX, STRAP, JPT1, KTN1, RPL4, KHSRP, SLC12A6, PLCB3, PPIA, APOBEC3C, RGS3, HDLBP, CDC42, CCT8, CSDE1, COPA, ANKS3, TEX15, KRT9, HSPB1, PDHB, PTMA, AHCY, APC, NFKB1, GAPDH, SERPINF1, CNOT12, ANKLE2, BUB3, EFR3B, SMARCB1, SETD7, PLEKHS1, GNMT, PCYT1B, GPD1, FRMD7, SHISA2, DNASE1L2, SELENBP1, TMX1, FOLH1, CFAP99, ADD3, SFPQ, TPR, TRAF4, HIF1A, LRRFIP1, EPRS1, ROCK1, ALB, RAN, TPI1, EIF4B, USP48, MYH9, SHFL, ANXA6, TJP1, MRPL39, YKT6, PSTPIP2, SSU72, SLC7A5, ZFAND4, CRKL, BUD31, RPS9, OSBPL1A, ARFGAP1, TTN, TSG101, RD3L, FNBP4, PRDX4, NPM1, AKAP10, PDAP1, MRE11, WWOX, TLN1, RAI14, ESRRB, CCDC88A, MYO3A, MBD3, EIF2S1, IGBP1, MYRIP, GTF2A1, CAT, SQSTM1, PRDX1, NME1, ZBTB47, CBY1, RPL22, RPL34, ERGIC1, RUBCNL, RTCB, ENPP1, RPS3, TTLL6, DDX3X, ME1, SLC3A2, ATP5F1B, CFL1, VBP1, MAP4K3, KLHL12, PFN2, ANK2, NSFL1C, KRT1, DYNC1I2, TCP1, RPL13, TUSC1, TP53BP1, ACSL5, HNRNPM, PARP1, GLUL, RPL26, SND1, RPS8, C12orf42, MARK3, PNN, HNRNPU, IFI16, MYO18B, VASP, KRT17, PKM, UBXN4, MTMR1, ITGB1, NEXN, BANF2, AASDHPPT, NUP214, SCAF11, HSPA8, BRF1, ISYNA1, ABCB8, CTPS1, WASHC4, VPS13D, MRTFB, RPL18, MDN1, DDX6, CD99, GPN1, DEUP1, ARF4, CACNA2D3, KRT5, RPL11, PLEC, MKI67, SCP2, ACIN1, COPG2, ACOX1, TOR1AIP1, ACTN4, OAT, ATP6V0A1, NASP, DDX46, PCNT, CPS1, JAKMIP1, ATXN2L, BRD8, TACC1, GPHN, MXRA7, CDC16, ADGRG6, EGFR, VPS8, ANKRD36, PLS1, AKAP7, LIMCH1, KANK2, ODAD1, SKAP1, STC2, PLXNB1, SHC3, OR4C15, NUMA1, ZHX1, MBNL2, RPS14, EEF1B2, GGCT, OTC, ASB7, MARK2, PLIN3, CALR, CACNA1A, TMPO, ZNF790, BRD4, MYO15A, CHMP4A, WBP11, HNRNPA3, PPME1, CA3, AIF1L, NES, PC, PTPRM, LRRC45, KIAA1217, RANBP2, NUCKS1, CCDC178, PLEKHA5, PDZD4, MACF1, HSP90AA1, RP1L1, PALM, CORO1C, RELL1, GORASP2, NFKB2, SCFD2, SLC12A2, TCERG1, RBM26, NAT10, MAGEB3, VIM, PCCB, SCGB3A2, RPSA, U2AF1, HP1BP3, HSP90B1, EID3, TBC1D8, PPFIBP1, PSMD2, PRMT3, CPT1A, NAP1L1, TXNL1, HM13, CAPZB, UBR1, HMGCS2, ALDH2, DEF8, HSD17B10, FLNB, AHNAK2, NME7, MRGBP, NUP98, UROC1, RPL32, HIBADH, PSMC2, TDRD1, TAGLN2, FBXO22, TXN, ALMS1, FLNA, HSPA5, RAB5C, ZMPSTE24, TBC1D2B, EHBP1, ZNF582, SEC24B, RPL12, HNRNPA0, ITGAV, ADAM30, JMJD1C, APPL2, CDC37, PHB2, EMD, DENND3, KDM5A, NUMBL, INPP5J, KRT14, HNRNPDL, XRCC5, STK32A, PCNA, CCNK, PDLIM4, EPS15L1, EML2, DZIP1, CDC25C, TCF12, RPS6, HNRNPL, CSRP1, KIF14, PTK2, TMEM63C, AP3D1, BHMT, SENP6, P4HB, SARDH, RTN4, SERBP1, SPX, ACOT13, RRAS2, ACSS2, SERPINH1, SLC22A9, RECQL, CAPZA1, FERMT2, JPH1, WDR74, CALD1, CTTN, TRAF3IP3, TLN2, COPB2, KATNAL1, AHNAK, SIRT6, SLK, RNH1, NUDC, PPP6R3, RRBP1, UTRN, RUVBL1, QRICH2, TUBA8, PRDX6, MCCC1, PGRMC2, LGALS1, MGST1, UBE2L3, GOT1L1, RPN1, DYNLT5, PA2G4, PTGES3, HSPA9

Column: 41388_2020_1623_MOESM2_ESM.xlsx-n_2_and_3-Gene_names
Caption: Supplemental Table S1
Genes (508): EGFR, RPL23, PDAP1, RAI14, EIF2A, AUP1, NUFIP2, EGFLAM, CNN3, MACF1, PRDX1, TAF7, DLG1, PANX1, MTMR1, TANGO6, SLC12A2, PPME1, CIDEC, PLEKHA5, UTRN, TUBA1B, RFTN1, MCAM, ZFYVE9, HACD3, SAP30BP, SYNE2, EEF1B2, TRANK1, DYNC1LI2, MAP4K4, FSIP2, SLC33A1, MARK3, TSHZ3, WAC, SLC4A7, LAMA2, NUMA1, PCNA, LIMD1, EIF5B, PPIA, BUB1B, EP400, CRYBG3, IGBP1, USP3, NIBAN2, MAVS, TTN, TJP1, SH3KBP1, EPB41L5, UBE2J1, ANLN, FAM135A, DES, DNTTIP2, PA2G4, CLINT1, PDLIM3, CD44, WASF2, SART3, SLC12A7, DHX9, CCNT1, POLD3, MARCKS, NUCLEOLIN, PTK2, CHAMP1, ARR3, LARP1, PKM, SNAP29, MYO6, PFN1, TOX4, CDK4, APC, PHLDB2, CCDC88A, NCAM1, CCDC47, ATXN2L, CDC42BPA, PCNP, PIK3R1, HNRNPK, VCL, ARHGAP12, RAB23, KSR1, FASN, CSRP1, RARS1, SCML2, CHMP2B, NCK1, ATP5F1B, LBR, RPS6, BAG3, CDC16, TNC, NPM1, PSMD1, HGS, CTNND1, OR4C15, HNRNPU, PDIA3, SNRPA1, ADCY9, TXNL1, PRDM2, MRE11, XIRP1, NHERF1, TCERG1, PLXNB1, RAPH1, PTPN1, SLC30A1, NUMB, TNS3, DPYSL2, UBXN4, SERBP1, MARCKSL1, C1orf198, SERINC3, GTF2A1, CSTPP1, PRPF3, EIF4B, MKI67, NUCKS1, DLG5, PSMD12, BCLAF1, LAMTOR1, UBAP2L, JPT1, AKR1B15, STON2, CACNA1E, XAB2, JMJD1C, HCFC1, AHNAK, IFI16, DDX46, AAK1, EPS15L1, ZNF596, IGF2BP1, FNBP4, PPP1R12A, MUC16, MARK2, ZC3HAV1, CCT8, RICTOR, VAMP3, AKAP12, GINS4, STAT1, SPEG, FAM171B, TCOF1, ATP2B1, LRRC53, SPCS2, TBC1D8, PSD3, FGF11, EID3, EIF2AK3, WWOX, VANGL1, CCDC178, STX5, KRT2, GEMIN5, AHSA1, YLPM1, RUVBL1, MAP4, FLNC, CRKL, CLVS2, AFDN, RAN, EPB41, SF3B2, VIM, VCPIP1, CDC37, SPECC1, RPL29, NEB, SLC3A2, EIF4G1, STMN2, ENPP1, XRN1, PNN, H4C1, CLCN7, CTDSP2, GAPVD1, POLR2H, DOCK7, CKAP4, PBXIP1, GPRIN1, SYTL3, OBSCN, UACA, GSDME, DLG3, MAP4K5, ADD3, CEBPZ, MSN, FAM171A1, ZFYVE16, ANKRD17, MXRA7, NUMBL, SON, RPS3A, EIF2S1, TP53BP2, KRT10, BUD31, THRAP3, LMO7, STK38, PC, WLS, PCMT1, PHACTR4, ITGA7, SHTN1, AIF1L, TPR, CLIP1, TSFM, ESYT2, BSG, VAPA, RPL18A, SYAP1, CHMP4B, KRT1, CNP, RTN4, PLEKHO2, CCDC8, XRCC6, YWHAQ, RPS8, SHMT2, LIMA1, MCCC1, SMAP1, PPFIA1, CPSF6, TMX1, SEC24B, KIAA1217, RPL24, TRIO, PALM2AKAP2, SYNJ2, ADD1, COPB2, RPL32, CD2AP, EIF4A3, NSDHL, USP6NL, MRTFB, ZDHHC8, LRRFIP1, DST, STAM, PCCB, PAPOLA, RPL14, ZYX, RPL22, SF1, NES, KNL1, SLK, PEAK1, SHB, DBNL, FLOT2, BAZ1B, KRT16, HLCS, HM13, SNAP23, AHNAK2, TMSB4X, RBM26, KRT14, RPS3, SERPINH1, STAT3, HNRNPA2B1, PRAMEF18, ZFR, CORO1B, USP9X, LYPLA2, SLC16A1, RPL11, TRIR, AHCY, ERC1, INPPL1, EFR3A, MAP1A, NIBAN1, ZDHHC5, SCNN1B, PPFIBP1, WIPI2, TLN2, EPB41L2, NECTIN3, ALDH3B1, COPG2, USP7, SCRIB, HDGFL2, CRK, PLIN3, ACBD3, KRT9, ANXA1, MYH9, TEX15, SYTL2, JPH1, RANGAP1, EPRS1, MYH7B, IFIT5, FLNA, RELL1, C1orf35, TLN1, SFPQ, MON2, EHBP1, CKAP5, CHMP5, ARFGAP1, RPL6, SRSF11, NUDC, RRBP1, PDIA6, CYB5R3, RPS28, SF3B1, LLGL1, MICAL3, DBN1, SLTM, AUH, RPL27A, ESYT1, NONO, KTN1, GAPDH, SEC22B, IGF2R, ACSS2, SPTAN1, STMN1, RBM27, CCDC85C, FERMT2, FRS2, NUP214, ACACA, CEP170, ITGB1, NASP, LGALS1, PCM1, USP14, HSPB1, SMARCA5, LIMCH1, STAM2, PARP1, DCLK3, ZC3H11A, RANBP3, RP1L1, VAPB, BOD1L1, SF3A1, PRRC2C, DYNC1I2, NUP153, CNOT12, PDLIM4, SRSF4, PML, ANK2, ZNF433, HP1BP3, TACC1, RANBP2, TRIM25, KANK2, SLC1A5, ARHGAP1, ARFGAP3, GORASP2, NEXN, HAUS6, TPI1, HSPA5, EEF2, PALMD, CTTN, NIPBL, RPL7A, TMPO, CALD1, IFT172, EFR3B, ARHGAP21, ALMS1, PDE1C, KLC1, PPIB, ERBIN, CCDC43, RPL35, ENO1, TOR1AIP1, MTMR6, RIOX2, HDLBP, HSP90AB1, IRS2, PRDX6, SHISA2, MAP1B, DNAJB1, KHSRP, PCBP1, TUBAL3, LRRC7, ZFHX2, EIF5, HSP90AA1, NSFL1C, NCOR1, EFHD2, AVIL, CSDE1, ADAM9, IRS1, TAGLN2, BRD4, GOSR2, METTL13, PGRMC2, CCT7, S100A11, EPB41L4A, YKT6, KRT5, DDX42, ANKRD26, PXN, ACIN1, ABLIM1, CDCA3, ABITRAM, SLC8A1, TIPRL, LRP1B, MCM4, PCCA, AHCTF1, POGZ, HSPA8, ACACB, TRIM28, EMD, ALDH3A2, RDX
